Source: Rummagene, which extracts columns of genes from supplementary tables. Genes are given as human symbols even where the study used another organism, and not in the table's order.

Genes (295): SUDS3, PKP3, GID8, PTGES2, AKAP10, TTC8, CILP, DDA1, BBIP1, BRCC3, ANKRD16, ZDHHC22, TADA2A, MBTPS2, CPEB3, LYLDT1, XK, ZNF835, PHF24, UNKL, MAGED4B, CLSTN3, SLC26A11, DCC, SARM1, FMNL1, MAP1A, SEC14L6, SSTR2, INTS6, CSNK1G2, PALM, ZNF563, DRP2, CABP1, ABTB3, RLIM, DGKE, SEZ6L2, ZSWIM9, PDZD4, IDS, PNMA8A, LMO7, PPHLN1, CENPN, ALG8, ITFG1, SPINDOC, TASP1, PBX4, SEC61A2, PARP6, LRFN3, ANKRD27, TUBB4A, ADAM11, AP2A2, CUX2, KBTBD4, UBQLN2, SEPTIN3, GARIN5A, NUDT15, TM9SF2, G6PC3, ZNF382, NPIPA5, ATF5, SHC3, TMTC1, SMARCA1, NRXN3, TRIM66, NF1, CACNA1G, MUC6, CTIF, OTUB1, ZFY, PARP11, UNC119B, SMIM10L2B, FADS6, CHIC1, NIPA2, MLST8, TP53I11, SPTAN1, PPP1R9B, RFPL2, SNAPC2, DDX24, TM2D3, TRAPPC6B, UBE2I, SAMD14, STXBP6, XYLT2, SLC16A8, CSTF1, ASMTL, CORO2B, CALM3, PRPH, LRRC37A, PRC1, KCTD13, RALBP1, ATP6V0D1, ZNF626, CA12, SLC29A2, ZNF574, SHANK2, SHISA9, PDPK1, NPHS1, C19orf73, COG1, ERC1, FBXO34, TPBGL, ANKEF1, ATL1, LDAF1, ARHGDIA, BCAS4, XRCC1, ZFP64, FANCM, ASPHD2, RAD23A, AVPI1, RPUSD2, NDRG4, SLC25A16, DNAAF9, NUDT10, MSL3, DGCR2, CCDC88C, NOLC1, INCENP, PCDH19, GSE1, JSRP1, SENP3, RMI2, VPS26B, BAIAP3, SLC25A15, SPOCK2, ADSL, FAM222B, ZNF233, PPP6R2, PSMD3, MAP6, ZNF845, KCNMB4, HS3ST4, SCML2, ARHGAP44, CDK8, SLC35E4, NOS2, XPNPEP1, TSPAN7, CCND2, ALG12, SFRP5, CCDC47, PRRT2, ARHGDIG, MAP3K14, PRDM4, NXPH4, PKNOX2, DNAJA4, MAST1, FBXO31, RAC3, THOP1, LOC122526780, HYOU1, NUDT4, RNF43, KAT7, NGB, TMSB15A, LARP4B, NOP56, IGSF5, CS, CA7, MARK4, UPB1, BMERB1, ELFN2, SLC12A6, DEPDC5, PPP2R1A, ADNP2, TP53BP1, MED16, ZNF575, DUSP3, BRAP, B3GAT1, TMEM117, PTF1A, ABCA3, TIGAR, RSL1D1, EXOC6, EIF5, BAG5, FBXL16, LYPD5, IPO4, HAS3, ELMOD1, SLC35E1, MAFG, AKAP8, ANKRD52, CABP7, PLPP7, CAPN5, INHBE, ARHGAP20, SULT2B1, ACTN1, LRRC20, RORA, C11orf68, TRIM3, ZNF556, DLEU7, PRDM10, SACK1D, METTL22, STIP1, CTXN2, BIRC2, MBD1, ZNF667, ZNF529, BLTP3B, CLCN7, ENTREP2, GAL, CD276, RASGRF1, MC1R, LRRK2, KIF20B, KCNE2, WDR74, CCDC157, AJM1, AURKA, SLC25A23, ESRP2, PIM2, ABCB9, TOM1, CDH2, CTSD, DLG3, CREBL2, PWWP2B, POLR2C, TRIB3, GALK2, RAB26, CARM1, CCDC32, R3HDM4, CORO7, TEDC1, RAP1GAP2, STS, CCNE1, TUBG2, C17orf107, L3MBTL1, PLCB4, MANSC1, DESI1, PVALEF, IL17RA, CBARP, ALKBH5
Column: elife-70779-fig8-data2.xlsx-Raw_enrichment_results-Unnamed_494
Caption: of the adjusted p-value of each term. See also Figure 8—source data 1 and **Figure 8—source data 2**  Enrichment results of the genes in the consensus module (colored ‘turquoise’)

Genes (295): TNFRSF13C, ITGA3, PCP4, MYCBP2, MARS1, NLK, RAB39B, PHLDA2, PRPS2, FNDC3A, ELOVL3, CARMIL2, TOP1, KCNK4, MRPL42, ZFYVE27, MED31, HTR7, CHRM1, ZNF180, C1QTNF4, INSYN1, ATRN, TUBGCP5, PRDM11, THYN1, RAB37, ADAMTS8, ZNF473, TOX2, DIRAS1, FXR2, ZNF570, FRMPD4, INPP5A, HDAC5, ZMYM3, EIF1AD, NRIP3, ARMH4, DNAJA3, SIM2, BMERB1, C16orf95, FLRT2, SPATS2, TSPAN7, CELF6, CTXN1, KDM8, KCNN4, THNSL1, FSCN2, BTBD2, MACROD2, STT3A, MSL1, UNKL, ABCC1, CAPRIN2, LRRC37B, R3HDM2, MPP3, PPFIA3, GTPBP3, USP22, LRRC37A, CCND2, SLC17A7, NUDT11, VPS11, FERRY3, ZNF285, PARN, RLIM, KLHL35, GOT2, PTPRA, SHROOM2, TRMT61A, TPCN2, CCNF, KRTAP5-9, LIPG, MINAR1, CHRNA5, HACD3, IER2, SYNE4, CA10, IRGQ, CYP24A1, DNASE1L1, ZFP28, HECTD4, PGP, SNN, CKS2, DGAT2, MAFG, KIF11, DNAAF2, OSBP2, MICU1, SLC7A6, KISS1R, DDX21, KCNJ4, MUC6, PAK1, R3HDM4, ZNF57, DEDD2, B4GALNT1, CSTF2, SMNDC1, EIF3L, WNT5B, B9D1, P2RX5, NIPA2, MTMR4, VAPA, CKMT1B, FLRT1, TIGAR, NPAS4, CRB3, COG1, NSMCE3, INTS6, ZFP3, USP35, FAM156A, BAIAP3, SIK2, RPRML, PRDM4, CS, SCN4A, LRRC4B, TOM1, FLOT2, TMEM272, XPNPEP2, ZNF382, GPR19, TMEM121B, RAE1, SEZ6L2, TMEM63C, GSPT1, YWHAH, INTS5, CA11, ARFIP2, DNM1, SRRM4, MBD2, GMPR2, MAPK8IP3, ZG16B, GALNT16, LARGE1, PCCA, TMEM143, JPH3, PNMA8B, KCNAB3, XYLT2, MAGEE1, MED26, DYM, FBXW5, CHTF8, TMEM184B, DOK4, TDRD12, NECAB2, CSNK2A1, ARMCX1, TPM1, MAP3K14, PSMC1, FARSA, TCF20, SMIM10L2A, TNFSF9, KCTD2, ZNF66, WDR37, SKA1, VPS33B, POMT1, SLC25A17, KANSL2, USP7, DUSP14, OTUD5, YIPF2, TSHZ3, HAPSTR1, RTN2, PAK5, LRRC56, PANX2, ZXDB, SBF1, CCDC157, SLC38A1, SPOCK2, SLC2A14, PEG3, SPPL3, ZNF845, EFNA2, SNAP25, FBH1, KBTBD7, SGSM1, LPCAT4, PTPRR, UNC119B, ATP6AP2, TRIP11, GABRQ, NOVA1, EFTUD2, BEX1, ZER1, CDIP1, DTWD1, COX10, RASD2, SHOC2, DACT3, TOLLIP, WIZ, CSTF1, MAP1A, PPP1R13B, B4GALT6, MAPK3, MN1, ARSL, SEC14L6, GOLGA7B, BRAP, CYP26A1, MOCS3, NOTUM, C2CD4C, KCTD13, FANCM, CLTCL1, NIN, IQSEC3, SLC12A1, DNAJB5, TUBB3, PITPNM2, DUS1L, BORCS5, NPTX1, MISP, WSCD2, CDKL5, MARK2, TNPO2, SLC9A5, CACNA1G, GCHFR, SLC35F2, PHKB, CNTN1, EPX, CDC123, CACNA1H, PPP4R4, HERC1, PGAP6, PRKCG, GRIA4, CCR10, SPRYD4, EIF2S3, ACTR6, KCNQ2, PRICKLE1, ALKBH6, UNC119, NELL2, RCOR2, WASF3, CRYM
Column: elife-70779-fig8-data2.xlsx-Raw_enrichment_results-Unnamed_495
Caption: of the adjusted p-value of each term. See also Figure 8—source data 1 and **Figure 8—source data 2**  Enrichment results of the genes in the consensus module (colored ‘turquoise’)

Genes (298): PDK3, TMEM38A, SBK1, FOXJ2, ALOX12B, TDRD9, PTPRT, KIFBP, WDR7, HERC1, TBC1D13, ZNF526, UNKL, LGMN, LBHD1, KCNK15, HROB, CREBL2, TRAPPC2, MSANTD4, RNPS1, NTN4, GRK3, DCC, DNAL4, ADRA2A, RAPGEF1, ATF7IP2, CAMK1D, TSHZ2, CORO1C, IPO7, CACNB3, MYADM, NSDHL, SLC39A9, TCF20, KCNJ4, MYO5B, PACSIN2, FBXL14, UTP4, FAM222B, EPN3, CCNE1, TSPYL2, ZFY, CIT, ANO1, PRICKLE1, FERRY3, CACNA1G, KLK7, AP1S2, TOM1L1, EXOC6, ARMCX2, C12orf43, ZNF829, RCOR2, C17orf100, MAP1S, RAPGEFL1, CBARP, MAGED4B, G6PC3, KLHDC2, PUS7L, PDHA1, SOCS7, MGRN1, DOC2A, GARIN5A, MAN1B1, CDKN1B, ACRV1, LYPD5, ERC1, VPS18, BRSK2, RHOV, ATP6V0D1, TOM1, MCU, OBI1, GNPTAB, EFNB3, PSMD11, TASP1, RBFOX2, CNTNAP1, LIPG, WNT11, POLRMT, CDIP1, NPAS1, TPSB2, FLYWCH1, ADGRA1, ARSF, TIGAR, AQP11, KLHDC4, NDN, AP3D1, DACT3, DENND6B, DOK5, DMWD, NONO, RBP4, CALM1, CLPTM1, CST6, CHRNA3, SYN3, MAPK8IP3, KCNH3, CKMT1A, CDADC1, TFE3, APC2, HDX, RASD2, YWHAH, AVP, ZNF749, CASK, ZNF287, DDX3Y, TMEM74B, RAB22A, STIP1, PIP4K2C, RABGGTA, GOLGA2, SFRP5, SV2B, SLC38A8, GPR12, SCAF1, GOLGA8H, ST13, KIF11, PTGES3, GJD2, XBP1, CA10, FUT1, SLC27A2, RTN4RL2, SAMD14, ARHGEF9, LMNTD2, ZNF77, N4BP1, PELI3, PPIP5K1, PFKP, ZNF48, GFOD2, CAMKK1, ASPHD2, CNNM1, SBNO1, CELF2, DENND5B, STOML1, PMEPA1, HLCS, SPRYD4, NPEPPS, TSPOAP1, TMEM97, RTN3, VCP, PLPPR3, STK26, MARCHF9, INHBC, GSG1L, CLIP3, HAPSTR1, FAABTP, ELAVL1, KCNN4, DUSP5, SHISA9, NAPG, KATNB1, MICU1, MSL3, RADX, NARS2, MCOLN1, CSNK1G1, GALC, VWA8, DIRAS2, OPCML, ZNF430, ARMC7, MAPK8IP2, OTUB1, ANKRD27, ZNF556, KCNJ12, AKAP10, SYT13, C2CD2L, SART3, MAP2K1, ACBD4, TXNDC11, INPP5J, NALCN, RFPL2, NGB, NOL4, ADISSP, FBXO31, ATP6AP1, TUBB4A, FAHD1, RAB40C, ACAD8, TIMM10B, BBS4, CACNA1A, COCH, PRMT7, TUBA8, ARHGDIA, CACNG8, RPTOR, NOMO1, SYNGR4, SPPL3, FAAP24, RAB11FIP3, SLC9A6, RPH3A, TRIM9, COPS2, RTBDN, RAB27B, POLR3F, NUP88, DGAT2, SIPA1L3, CDH8, FDXACB1, ANKEF1, SLC35E1, ATRX, RAB37, BAIAP2L2, EEF1A2, DACT1, TOLLIP, ATP7B, EEF2K, SEPTIN5, GLCE, POLR2E, RNF215, GIT1, FADS6, TUNAR, PDE2A, RAD51AP1, CATSPERZ, AMIGO2, SPATA7, DNAAF2, BAG5, CARS1, ZNF470, TCEAL1, TIMM29, FASN, NOMO3, NOTUM, ARNT2, CRHR1, NSF, DDX10, PPM1E, GBF1, TUBGCP5, SLC37A1, DEF8, LRRC37A3, GPR158, CALR, TOMM40, TBC1D24, RAC3
Column: elife-70779-fig8-data2.xlsx-Raw_enrichment_results-Unnamed_496
Caption: of the adjusted p-value of each term. See also Figure 8—source data 1 and **Figure 8—source data 2**  Enrichment results of the genes in the consensus module (colored ‘turquoise’)

Genes (296): ZC3H7A, DOLK, INSL3, FAM234B, CORO6, EXOC6, C11orf71, FOXRED2, PIGQ, TRIM37, TLE6, RBBP7, FGF22, MCU, PIF1, SETX, MARS1, KCNK4, PARN, SEC14L4, DGCR6, NOS2, CHUK, AMER1, SLC35C1, NF1, DPF1, TENM4, DTWD1, HYLS1, ATP6V0C, UPF2, GLYR1, TRHDE, PLEKHD1, MAST1, TSHZ3, CDH3, SRSF6, ISM1, SLC9A7, CDIN1, KPNA3, CEMIP, BSCL2, CAMKK2, CAMSAP3, CCDC3, HROB, RRP7A, ZFTA, OCEL1, HINFP, CCNF, PNMA6F, TRUB2, TDP1, UNC13B, CTU2, CLDN6, WDR88, NDFIP2, ESRRA, SKA1, RASD2, ZNF382, KLK10, PAK1, ST8SIA2, USP12, PITPNB, VAMP2, CDKN1B, SPATA7, CACNA1G, PUS7L, MCOLN1, GNAS, FAM90A1, WDR45, BBC3, FLRT1, RBBP9, VCPKMT, NTHL1, ENOX1, MED26, TMEM117, GAL3ST3, RAC3, KRTAP5-8, EFNA2, CYP1A1, AURKA, FASN, MAGEC3, GNG2, TMSB4Y, TDRD12, SNPH, GRIN2D, KRABD4, MBD2, ZNF223, BAIAP2, UBE2I, SULT4A1, NDUFA9, PARPBP, KCNJ6, GGA3, FRMPD4, YBX2, SBK1, STRN4, CACNA1C, JKAMP, RGS9, SYN3, ZNF57, CBARP, GALNT8, CTR9, HCN4, ZNF215, ZNF569, WDR7, GOLGA7B, MEIOB, GRIN2A, TMEM106C, NOP9, FAM156A, ASPG, MAFG, TOM1L1, RFPL2, CHGA, RTN4R, TMED8, YPEL2, CBLN1, MYO5B, BICDL1, RHBDL1, CMTM4, STIM1, DMXL2, PITRM1, ZCCHC18, PARD6A, TLCD3B, MAPK8IP2, MAPRE2, C14orf132, TRIM69, PRKCG, SHANK3, EPOP, TMUB2, IQSEC2, MAGEL2, PDXDC1, CYP26A1, TMSB15A, LHB, JSRP1, GEMIN7, ADAMTS10, HK1, GABRB3, PRIM1, PEG3, USB1, CDK5R1, DDX55, STMN3, ARHGEF17, CDC25B, AZU1, PRMT1, UBL4A, NEDD4L, LARGE1, RTL5, STS, RNF128, KNDC1, TEKT5, TEF, PLD6, SVOP, RAD51AP1, AMDHD1, ZSWIM4, PGK1, ECD, GAD2, ZNF689, KREMEN1, MPPE1, OTUB1, SEZ6L, TTC7B, JOSD1, MAPK3, VMA12, EDC4, ATP2A3, ZNF714, LYPD5, SH3KBP1, ZNF711, BICD1, PSD, HLF, WNT5B, RASSF7, PPP1R13B, AP1S2, CDKL1, MGRN1, CDR2, ZNF549, STRN3, HSDL1, CYP27B1, RND1, GSK3A, TMEM179, BRSK2, DTX1, FASTKD5, SLITRK1, KBTBD3, RPAIN, CLCN7, ARHGEF25, TSPAN7, WIPF2, RASGRF1, RBM20, CHRNA7, WNT11, PKNOX1, HEXIM1, CLPTM1, CYP24A1, ZWILCH, GPC3, RIMS4, MACROD2, CKMT1B, SPTLC1, GLS2, CA10, ABCA3, CORO1C, PISD, SLC35G1, MYPOP, USP35, PPP1R9B, KCTD2, PTGES3L, CLP1, FGF14, RPRML, LRRC4B, VTI1A, RAB3D, KPNB1, NDN, PLK5, ARHGAP20, TMEM184B, KLHDC2, GLB1L3, VPS26B, PRPF40B, MOB2, SULT1A2, USP22, CHAC1, GRIN1, CACNA1A, MBOAT7, JPH3, NPTXR, KIF23, DPP3, ALG11, SPPL2C, CSNK1D, NIP7, ALOXE3
Column: elife-70779-fig8-data2.xlsx-Raw_enrichment_results-Unnamed_497
Caption: of the adjusted p-value of each term. See also Figure 8—source data 1 and **Figure 8—source data 2**  Enrichment results of the genes in the consensus module (colored ‘turquoise’)

Genes (297): RNF157, DCC, MAST3, IARS1, SLC35E4, AASDHPPT, SYNGR3, PI4KA, CKAP2, SLC9A7, TBC1D8B, NDUFAF5, SP6, G6PD, RRM1, RAB26, SIRPA, SEC23B, C19orf73, ST8SIA3, TEKT5, PALM3, TACR2, ZNF235, SLITRK5, CHP1, CCDC92, NEDD4L, SPNS2, PVALB, MRPL10, R3HDM4, ABCG4, FAM168A, WDR24, MAPK3, MOAP1, SERP2, RNF208, FOXK2, PABPC1L2B, AP5S1, RBP4, ZNF493, JPT1, SHROOM2, CDK16, CHM, AP4S1, NOMO1, OPTN, CYP26A1, CALR, SMG8, SLC27A4, ZNF304, CSTF1, MISP, ANKRD34C, CAMSAP3, CADM1, TAC3, PWWP3A, DCLRE1A, ANKRD42, SIK2, PTPA, ZNF285, ELAVL3, CCDC88C, TOMM34, LCTL, KCNC2, TRAPPC2, RAB40C, CACNG5, CRTAC1, CNMD, KRT17, SF3B2, LZTS3, KCNA1, ATP6V0C, BAIAP3, CTU2, NYNRIN, SAMD15, KCNA5, ANAPC7, LRP3, MAP1S, SLC16A7, LRRC49, TANGO6, LENG9, GNG3, ELK3, SYAP1, IGF1, CWF19L1, GVQW3, SLC39A6, SCG5, FAM174B, MMP15, COL2A1, ASPHD2, CDT1, KREMEN1, FAIM2, RUNDC1, CBX6, LYSMD2, GABRA5, APOOL, POLR2A, HS3ST2, SEH1L, SYN3, SULT1A1, KCNK4, MEGF8, UBE3B, DESI1, TEX30, ZNF213, U2AF1, DPF1, NARS2, PLBD2, AP1B1, DEPDC5, EXOC3L2, TUBGCP2, NOVA2, ASIC2, DUS1L, GSKIP, RUSC2, TLNRD1, RASL11A, FKRP, LINGO3, RAB35, B3GAT1, PNPLA5, HES7, ANKRD26, SLC38A1, MAP7D2, PVALEF, ZNF416, TRO, GDAP1L1, CATSPERZ, CLEC4G, SARM1, ZDHHC5, SYP, TXNDC16, SPRED1, DUSP8, REXO1, MMD, DNM1L, RSL1D1, ARL17A, DNAJC5, RNF34, RNASEH2B, NLK, GPR173, DOK5, HEXIM2, MOB2, ASMTL, DDX25, CEP170B, PACSIN2, ZNF41, GLYR1, KLK5, PIP4K2B, OCEL1, KIF5A, REPS2, SLC6A4, KRTAP5-9, FBXL15, XYLT2, TSC1, ZNF77, TMEM97, GPRASP1, PCSK2, DCT, CDKL1, AKR1E2, CA7, GRIN2B, GABPB1, EFNA2, AFF2, TDP1, FAAP24, ASB16, RIC3, TOM1, NPTXR, FLCN, TMPRSS6, COX11, ANKRD27, NOTUM, STIP1, SPINDOC, HACD3, HEATR3, PITPNM3, FKBP4, CD276, CYTH2, TVP23A, ABAT, PDPK1, CCDC177, EDN3, ECD, ATXN7L3, LSM14B, CPT1C, SIX4, FKBP11, STRC, PABIR2, TDRD9, DUOX2, MBD1, TLE5, ADAD2, SHANK3, ATL1, LRRC37B, DBNDD1, CELF5, M6PR, RNF128, SEPTIN5, SULT1A2, CA10, NDN, PTGES3, PSMC1, NDUFA9, BMERB1, AR, IGLON5, SNURF, TERF2, DHX40, GLB1L3, ZNF829, CFAP119, DNAJC9, DEAF1, ARMC7, FAM234B, MEIS3, PPP1R37, RBFOX2, DDX28, ZNF559-ZNF177, LRTM2, DNAL4, AQP11, NPIPA7, SEC61A2, BBIP1, MAPK8IP1, CPLX3, DDX54, TMEM117, RPS6KA4, GRP, GFOD2, CCNF, EIF4G2, FAHD1, TLL2, TOM1L1, B3GALT5, SPINT2, MTFMT, ZFP92, ZDHHC24, CACNG8, RANGRF
Column: elife-70779-fig8-data2.xlsx-Raw_enrichment_results-Unnamed_498
Caption: of the adjusted p-value of each term. See also Figure 8—source data 1 and **Figure 8—source data 2**  Enrichment results of the genes in the consensus module (colored ‘turquoise’)

Genes (296): LASP1, PACS1, SLC8A3, KRTAP5-1, USP7, ZNF711, C10orf95, FASN, FITM2, RRAD, DGKZ, GLE1, NPIPA9, WNT8B, ASMTL, GABRG3, KCNN1, ZPR1, RDH13, GALNT18, OLFM4, KCTD14, CATSPERZ, ARHGEF25, MBD2, CDK17, KDM2B, TDRD12, CDT1, CBX7, IKBKG, LSM14B, EFNB2, UNKL, TMPRSS9, SNAP29, SIRT4, RACGAP1, TMPRSS6, THAP10, USP11, CACNA1C, SRP54, RITA1, SCML2, RUNDC3A, TMED3, ZNF208, WFDC2, GCAT, MMD, SENP3, ACOT9, TRIP11, NIN, ZG16B, CFAP20, RAB40B, IQSEC3, APC2, PKD1, VAMP1, VAT1, EPS8L2, PRKACA, SAMM50, CLCN4, NRIP2, GDPD1, DMXL2, CALM3, TESK1, GRIN2B, ESRRA, NKPD1, PITPNB, BOLA2, L1CAM, PABPC1L2A, TBCD, SNN, STX1B, RAB6A, ZNF585A, AP1S2, SMIM10L2B, MARCHF9, AP2A1, ERICH6B, RNF152, HAP1, FAM241B, SPRING1, CENPP, EXOSC6, CHRM5, NAGPA, PSMD11, ZNF512B, TVP23A, WNT3, STXBP6, PLK5, PFKM, TMEM97, LGI1, PANK2, ZNF610, SLC17A7, RNMT, ZNF530, NACC1, VRK1, ZNF778, SYN1, BABAM1, DNAJC9, NPTXR, PDCD7, AMIGO2, B3GAT1, EIF3C, ATL1, FMNL1, TLE6, OSBP2, SHF, DUSP8, NAB2, LMTK3, MBOAT7, IRGQ, LCTL, DOC2B, ZFP91, DZIP1, RASGRP1, MOCOS, CDKN3, NELL2, NEDD4L, GPI, TMUB2, ADAMTS13, SP6, PRR36, PAK1, TTLL12, ZNF416, H4C16, NPAS1, INSYN1, FHIP1B, CACNG4, PDYN, ASB6, HLF, GGA3, GPN3, ZNF653, CASKIN1, TLL2, PIK3R2, IGSF5, VAMP2, GABARAPL1, ULK3, IDS, TSLIG3B, MEIOB, GUCY1A2, KLK7, MEI1, PVR, EARS2, MED9, SARM1, UBR7, PJA1, LMO1, NRXN2, RPUSD4, RAC3, CDC123, KCNK4, RRP1B, GIT2, AKR1C1, PLPPR3, STARD5, RAE1, TENM4, PPP1R3F, CAPS2, INSM1, FSCN2, SNAPC2, CTSF, NDEL1, HSPA14, RBBP9, ASPG, KCNA5, LEO1, RNF121, PCDH19, PRIM1, DCC, HAS3, EPN3, WDR24, MACROD2, TOX3, FLT3, PPM1H, RTF1, ARVCF, ASMT, CNNM1, TRUB1, TTC9C, NTHL1, SPINT2, GRP, ABCC1, GABRB3, CNMD, MYBBP1A, YARS2, MAP2K5, FBXL19, MFSD12, AMER1, RRN3, CKMT1A, MRPS16, PDCD2L, MEAK7, RBP4, PRPS1, PNPO, TTC12, GPRASP2, JPT1, KISS1R, UNC119, AHSA1, ZNF562, ARF3, NEFH, RASD2, CLTC, YWHAH, LRRC28, ESRP2, SNURF, HSP90B1, PRPSAP1, AP1B1, USP2, CDC50B, ATRNL1, SHISA9, MARK2, KLF16, SSTR3, PDPK1, LARGE1, SLC8A2, TM9SF3, SHOC2, DDRGK1, SYTL2, AHNAK2, ZNF263, THAP11, RHOF, TSPYL2, CYSRT1, KIAA0753, TOM1L1, ATP7B, ZNF48, NOG, HRH3, CALY, FBXL16, MASTL, CALM1, CATSPERG, NF1, CLPTM1, TMEM132E, CBLN4, MARK4, TBC1D24
Column: elife-70779-fig8-data2.xlsx-Raw_enrichment_results-Unnamed_499
Caption: of the adjusted p-value of each term. See also Figure 8—source data 1 and **Figure 8—source data 2**  Enrichment results of the genes in the consensus module (colored ‘turquoise’)

Genes (296): CLTC, MC4R, PNPO, SREBF2, PMEPA1, ZNF875, SCAF1, NFE2L1, TTC7B, ADAM20, ME3, NMT2, ALKBH8, MAPK6, PPP1R37, DRG1, ZNF830, TRIM66, CAMK1D, MATK, SPRN, UBE2I, HRK, NR2E3, SLC2A6, RAE1, R3HDM4, FAM216A, SHROOM2, HLF, SLC38A1, PPP1R12C, ATP2A2, GNG13, SRPRA, SULT2B1, SSTR3, ACOT8, AMBRA1, KREMEN1, STOML1, CDKL5, HS6ST3, NUDT10, SEC23B, CSNK2A3, CPNE7, ELFN2, POLR2E, IER2, ZNF91, PSMD12, TMEM223, CHTF8, SLC7A1, NOG, NXPH4, RAB3A, TOR1A, GABRB3, ZNF69, CTSD, NBR1, PLXDC1, WDR76, TTPAL, KPTN, TNFRSF11A, MRPS16, KLC2, FBXL19, PKP2, SKOR1, PARN, GCAT, PDZD7, CSTF2, BCL11B, AARS1, FOXRED2, HACD3, NAP1L2, CRHR1, MBD2, TMEM179, SMIM10L2A, MPPED1, LYSMD4, PRSS8, GFRA1, FOSB, SHFL, CA10, ABCC1, RPS6KA4, FOXK2, SLIT1, ANKS1B, MTHFD1, SLC37A1, ZNF41, CBX7, IFFO1, CD99L2, SLC35G1, RPRML, NOP56, MANSC1, CCDC86, KCNC3, PIP5K1C, ATRNL1, GPRASP3, VAMP1, C15orf61, ALG11, NUDT14, HAPSTR1, FSIP1, FXYD2, ANKRD54, AKR1C2, WNT10B, SAMD10, PIGS, CTXN1, LYSMD2, CCDC87, ALG1, QTGAL, CHRNA4, DLG3, TBCD, ATF5, COL13A1, REXO1, CLPTM1, UNC79, KCNN4, ERC1, RCVRN, MLST8, SYNGR3, BOLA2, EIF2S3, NAB2, RASGRP2, ABHD8, THRSP, METTL1, ZNF134, ATP6V0C, FLYWCH1, ALOX15, WBP11, UBFD1, DACT3, ASB8, GGA3, ZMYM3, ACSL4, RHNO1, SYNGR1, FGD1, GLT8D2, GCH1, TM9SF3, ARHGDIA, PFAS, ATRN, LENG9, GOT1, SS18L1, DPY19L2, RHOF, COCH, ZNF181, OLFM4, CD27, STS, THOC5, MAST3, UBE2O, ZNF174, CHM, DUS1L, LRP3, ADGRL1, GRIK4, EDC4, CDK5R1, TUBB4B, SLC68A1, NEDD4L, INSM2, PLA2G15, CLEC16A, ADAM11, KLK10, ZNF778, SPTAN1, BBC3, CES3, PDHA1, CELF4, CHGA, GNAO1, RAI1, NEFH, LOC122526780, GRP, RMC1, TMEM106C, SPRING1, SLC12A6, ATXN7L3, YPEL1, ACLY, CASKIN1, OSBPL8, GGN, FAM219B, KIAA0513, CCKBR, ZNF28, CLCN7, GOLGA8H, NIN, FXR2, AFG2B, B4GALNT1, NOMO3, MSL3, CSNK1G2, DNASE1L1, SHISAL1, LRRC37B, TGFBR3L, ZW10, TSC22D3, CA4, KCTD14, DGKE, GATD1, CA9, ASIC1, DKC1, PKD1, PCSK2, NPIPB12, SYAP1, ZNF484, ESRRA, ZNF556, BCL7A, RPS6KA5, ARNT2, ST8SIA3, TLE5, CATSPERG, PDE2A, ELK1, PDXK, RCOR2, SUCLA2, RNF24, MARK4, CSNK2A2, SCARB1, FBXL14, FKBP4, RAB18, CABP1, UNC119, PPME1, TXNDC11, ALKBH1, PDCD2L, ITPKA, TANGO2, RFPL2, GALR2, PPP3CB, H4C16, SYNDIG1, ABHD12B, JAG2, RASGRP1, PCDH20, GABRA5, NALF1, ADRA2A, LIAT1, DLG2, MEX3B, STX1B
Column: elife-70779-fig8-data2.xlsx-Raw_enrichment_results-Unnamed_500
Caption: of the adjusted p-value of each term. See also Figure 8—source data 1 and **Figure 8—source data 2**  Enrichment results of the genes in the consensus module (colored ‘turquoise’)

Genes (299): FLRT2, ZNF285, EFTUD2, NRXN2, GNA11, THRSP, LRRC20, GDE1, NTHL1, TRIM69, MINK1, SYN3, FASN, TNPO2, RPS6KA4, SPMIP5, ARK2N, ANGPTL6, GEMIN7, CCDC188, KIF21A, TXNRD1, CAMK2G, RASL10A, EFL1, TRIM3, FRAT1, FBXW8, KLHL1, GPN3, STRN4, UNC119B, PRPF19, BAIAP3, GLA, ZNF668, RAB26, SPPL2C, RUNDC3A, GAS7, RPAP1, ANKRD29, CTXN1, RAD51D, MED31, UBE2I, KCTD17, RPP25, LPIN2, ARSG, LANCL3, AP3D1, RAI2, NRIP3, NXPH4, MGAT3, ZBTB25, SPRED3, MAPK1, SPATA2L, CALML3, POLR1G, PDHA1, NPIPB12, ZNF181, CPNE7, TLL2, HRH3, POLR3F, CYP2C8, CERS3, SULT4A1, SLC16A2, RAP2A, ATG13, B3GNT4, RTL9, RERG, CDH7, TNFRSF11A, ELMOD1, PPP3CB, TSPAN9, LPCAT4, RMI2, BEX1, TOM1L1, RANGRF, WNT5B, RHBDL3, MED6, LIG4, ZNF473, BCL2L10, UBE2Z, PRPS2, PDPK1, GABRQ, FOXRED1, RAB40B, IFFO1, RAB22A, ZC3H7A, PIGS, USP47, SYTL2, SSBP4, TMOD2, NUDT11, ESRP2, SLC9A6, TSPOAP1, ALOX12B, GALR3, SEPTIN3, CEP170B, ZNF154, ZNF468, KCNQ2, TLNRD1, AKAP8, NAPA, AMIGO2, RNFT2, CBARP, TJP3, KREMEN2, SLC1A6, PROSER3, DUSP3, BLTP3B, NUDT15, GTSE1, ELFN2, BCL7A, KICS2, WDR74, CYGB, ASPDH, CHRNA7, SPTBN2, ALDOC, CADM1, DUT, CEND1, PTRH2, KLF16, FXYD6, PPTC7, GGN, RELCH, ENTPD6, NHSL2, PRMT1, DCTN5, EIF3L, RNF157, GLCE, SLC7A6, AACS, KPNB1, MMD, OTUB2, MAGED2, PIANP, SYT5, DDA1, SYT1, PGP, PVALB, ZFR2, UBL4A, MPP7, RTN2, GFRA1, MAP4K2, SLC16A7, STX1B, ADRA1D, ACSL4, ALG8, GBA2, METTL22, RNF152, PKNOX1, INSM1, PTPRA, GSE1, THOC5, CLCN4, CACNB1, MLST8, OTUB1, TRIM9, MAP2K5, ZNF675, CHUK, RPS6KA5, GPI, NKPD1, PRSS36, DHRS13, GPR176, NAALAD2, THUMPD1, DGKE, ACTR1A, ZNF57, NEDD4L, ZNF630, ASIC2, GRB2, ZSWIM3, GRIN2A, GPR68, MAP2K1, APBA2, R3HDM2, UTP4, SC5D, USP20, PIK3R2, ZMYM3, SLIT1, ABHD12B, NUDT14, MAZ, NLRC3, ZER1, ARHGEF17, SH3KBP1, HCCS, SMARCD1, DACH1, TRPM2, ISLR2, CYP2E1, GNAS, DIAPH2, ZNF385C, IGLON5, BTBD6, SYN1, GEMIN4, SENP8, NDRG4, AMFR, ELAVL1, OPRL1, STRN3, CNIH2, VTI1A, WNK2, MEIS3, OXGR1, ITFG2, UTP14C, GABRG3, RALGAPA1, NOMO3, BMERB1, CACNA1A, ADAMTSL2, QTGAL, BRCC3, VAMP1, DDN, BCAS3, PHLDA2, CES4A, WDHD1, FAM171A1, GP6, LTK, PGM2L1, FAHD1, BORCS5, VPS53, CCDC3, NIPSNAP1, CYP46A1, TOM1L2, COL2A1, ZNF569, H2AJ, SFXN3, PHLPP2, NOTUM, PRR14L, MOAP1, SPHK2, CACNA1C, WDR7, MARCHF9, NSMF, KATNAL1, SERINC3, ADISSP, CCDC184
Column: elife-70779-fig8-data2.xlsx-Raw_enrichment_results-Unnamed_501
Caption: of the adjusted p-value of each term. See also Figure 8—source data 1 and **Figure 8—source data 2**  Enrichment results of the genes in the consensus module (colored ‘turquoise’)

Genes (297): TLL2, PPP2R5B, SPATA2L, FAM171A2, CAMK2G, AP4S1, RTN2, TLE6, BAIAP3, CKAP2, NRXN2, TBC1D13, UBE2L5, ZNF544, FAM168A, GSPT1, SPOCK2, FMN1, CWF19L1, DCLRE1A, C17orf75, FRMPD4, FGF13, PRMT8, MIEF1, ELL, TBKBP1, CSNK1G2, PARP6, PYGB, TMEM132A, NDEL1, AKAP8, GALR2, PFKM, NF2, PGP, SUMO3, ZNF30, GPR68, SH3KBP1, GIT1, TMEM106C, PRRT2, RAB3A, ATP6V0A1, RAC3, BRMS1L, STAC2, ZPR1, HCCS, PPM1H, DMKN, CORO2B, TOP6BL, COPS2, ZNF668, PHOSPHO1, HAPSTR1, RBBP9, ZNF845, G6PD, CPEB1, HEXIM1, VAPB, EML1, DEPDC5, KIF23, CARS1, SLC9A5, NONO, AKAP5, LIN7A, LRRC37A, XPOT, ZSWIM9, PRPSAP1, IPO7, GID4, KAZALD1, CHP2, CELF5, ZNF106, BLOC1S3, CDIPT, MATK, ZNF529, ZNF559-ZNF177, ELAVL1, METTL1, FBXW8, TBCD, RAB40A, RBM11, PKMYT1, R3HDM2, GRP, CABLES2, RTBDN, B3GNT4, CDS2, SLC8A2, APPBP2, SPATA7, RTL9, PACSIN2, FBXL14, TM2D3, EPS8L1, CDC25B, MXRA7, MZT1, TIRAP, CCDC88C, EIF2AK4, FRAT1, CERK, ASPDH, AKAP1, SPMIP5, ALOXE3, PTMS, EFNA2, C11orf87, WIZ, ZNF180, BTBD6, STARD5, RTL5, REXO5, HSPA12A, TM9SF3, MPP3, GTPBP3, TMEM8B, RNF43, CDIN1, SORL1, TMX3, CYP1A1, RTTN, SLC35F4, CHRM1, EXOSC6, POLD3, SYNDIG1, PTPRO, LARGE1, EEF1A2, MYO5A, SPRED3, ATRX, TVP23A, ACTR6, ATF5, UBR7, EIF3L, UNKL, RAB26, KAT7, GNAZ, ZCCHC12, PDXP, OPTN, CUX2, SCN4B, PIANP, GSPT2, NOG, CDH8, SYCE1, INHBC, MAP3K9, ALG8, BRSK1, PRPH, ST8SIA3, IFFO1, RELCH, LETMD1, U2AF1, FAM120A, PCDH19, FANCA, IPO5, CKAP5, KANSL2, PKIG, RAP2A, C17orf100, CAMTA2, ZNF681, SCO1, PRSS36, TNFRSF11A, SMPD3, MINDY3, AP1S2, SLC16A8, ZSWIM4, DUOX2, PNPLA7, MAP7D2, FAM163B, PYDC1, RNPS1, GCAT, B4GAT1, HDHD2, ENTREP2, RERG, NRIP2, FKRP, GNG2, SYT3, SLX4, METTL2A, ZG16B, WAC, NPIPA7, USP51, JOSD1, RYR1, FAM222B, TENM4, DACH1, FAM216A, DKK3, ATCAY, ARFIP2, DBP, GEMIN4, NLE1, CREBL2, HRH3, SCAMP5, SFXN2, ZNF615, FRAT2, ANKRD16, ZNF821, HLF, FKBP4, CSNK1D, GPR107, APC2, ZWILCH, EPB41L3, ELK1, TMEM132C, PNPLA5, PPP4R4, XK, CHORDC1, IRS2, ARMCX3, AHNAK2, ICAM5, KCTD1, GNG7, UBOX5, SLC7A6, SPPL3, COG1, ZNF335, PORCN, SLC2A13, RPAP1, LDAF1, TMEM132E, RASGRP2, CRIP2, DISP2, TESC, SNN, PPEF1, SLC25A22, LEO1, ZSCAN1, FBXO31, KCNK4, VPS33A, AP3M1, GLOD4, PNMA6F, RTN4R, NUP93, EID3, ABCC1, OPA3, ME3, CASKIN1, RAB39B, FNDC3A, NIPSNAP1, MEIOB, TRIM9
Column: elife-70779-fig8-data2.xlsx-Raw_enrichment_results-Unnamed_502
Caption: of the adjusted p-value of each term. See also Figure 8—source data 1 and **Figure 8—source data 2**  Enrichment results of the genes in the consensus module (colored ‘turquoise’)

Genes (292): HEXIM2, KLF5, BTRC, SIPA1L3, LRTM2, LGMN, UNC79, TOM1, BCR, ITFG2, LRRC49, FLYWCH1, AP3B2, STK24, FXYD6, JAG2, PVR, BTBD2, MZT1, CCNF, CRIP2, LRRC4B, TRIM37, QPCTL, NPAS1, MEX3B, PTPRO, UNKL, SPTB, JMJD6, AP1M1, HSPA12A, SLC6A15, FBH1, EBP, RTL5, CACNB3, SEC23B, PLEKHA5, ASB8, CSTF2, CCDC88C, CDH2, EPX, SLC29A2, AKAP6, PTER, ZFP3, PSMD11, ANKRD54, VWCE, FASTKD5, ZSCAN18, PALM3, PRMT7, ZNF830, MLST8, CORO6, SSBP4, AP2A2, TRUB1, MMD, ALG12, UBASH3B, EIF1AX, KLHL26, SYT12, BAIAP2L2, RUSF1, PDXK, IKBKG, SIK2, CBLN2, CITED1, CACNA1I, TRMT6, CSNK1D, CTR9, BRAP, SLIT1, SPATS2, PANK2, STEEP1, DENR, ADSL, LRRK2, RIC8A, CRK, EXOSC1, NUAK1, HSPA14, PRSS8, FAM156A, SLC16A7, CRYM, TMLHE, NRIP1, MAST1, THOP1, COASY, SHISA9, CSTPP1, RAB6A, CDH7, PNPLA3, RHNO1, MICU1, BUB1B, SEZ6, MYH10, LSM14B, GALK2, FRAT2, PGBD4, ADAMTS10, KIF5A, SSTR1, PIANP, AARS1, SPOP, MYADM, PTMS, MEIOC, ZSWIM9, CDIPT, TESC, NPIPA9, DBH, YWHAH, DGKE, ASGR1, CATSPERZ, RBBP7, KLK5, CELF6, ITGA3, MPP2, SH3KBP1, ZNF503, CDH3, CCIN, ZNF263, TIMM10B, GNS, AP3M1, GSPT1, RPS6KA6, ARL17A, POU6F1, FXYD7, GRIN2A, CDKN3, OPA3, JPH3, PPP1R12C, ZNF630, ZMYND19, ZNF726, CCND2, FZR1, FBXL20, GCAT, NKRF, PNCK, IL11, PPP2R1A, RNPS1, TMEM62, TLE5, FBXO22, EPS15L1, TXNDC16, ULK3, GLT1D1, C12orf43, SLC12A5, BMAL1, MRM3, UBQLN2, RNF152, PRPSAP1, PRKCB, HIF1AN, ARHGDIG, TUNAR, CA11, P3H3, YWHAB, SUGT1, MSL3, CHRNA4, MARK4, SCARF2, PLK5, HSD11B2, NPTXR, MTMR4, PPTC7, IPO5, SPIRE2, EVL, SEZ6L2, CHRDL2, FLOT2, TIGD7, ZNF562, GNPTAB, PDZD8, GLG1, RTTN, HES7, CABP7, FANCA, CDADC1, ZNF132, MAGEC3, ZNF382, FBXO21, ARMH4, SLX9, USP35, TRAP1, DPY19L2, ZGLP1, BEAN1, EEF2, TRAPPC2, ARHGEF7, RAB9B, DOLK, TEDC1, TLK2, TMEM143, INHBE, MAP4K2, ANKRD42, TTLL12, ADPRM, RAB37, DRG2, AFG2B, NEDD4L, GPR19, BAHD1, RASGRP2, ZNF169, VPS33A, CLCN7, FOXK2, AAGAB, ARL2BP, CDCA5, SYNGR3, PSMC1, BCAS3, LDAF1, STMN3, CAPN12, HSPH1, CCDC7, CHRNA7, ZNF843, AS3MT, ZNF473, GINS1, NCS1, COL2A1, RMI2, AP3D1, TSPAN7, RTN3, MAPK6, NSMCE3, KCNN1, APMAP, KIRREL3, ZFR2, SCN2B, RGS6, MRPL10, QTGAL, SLC16A8, THUMPD1, ARPP19, TMEM200C, UPK1A, AP2B1, VSTM5, CYGB, STIM1, CTIF, TSLIG3B
Column: elife-70779-fig8-data2.xlsx-Raw_enrichment_results-Unnamed_503
Caption: of the adjusted p-value of each term. See also Figure 8—source data 1 and **Figure 8—source data 2**  Enrichment results of the genes in the consensus module (colored ‘turquoise’)

Genes (296): USP25, PYGB, TEX29, RASGRP1, REXO5, EPS15L1, MARS1, NPHS1, NTHL1, MOAP1, ZNF215, MLX, DISP2, PPM1H, LPIN2, SYT3, SLC25A17, MYO15A, CDKN1B, CNMD, CALM1, LRFN1, RBFOX2, NKRF, WDHD1, AP3D1, TMX3, PABPC1L2A, PTPA, ZNF559-ZNF177, KIRREL2, KAT7, SLC4A8, BAIAP2L2, KICS2, TEDC1, KLK7, FBXO21, GALNT18, BTBD10, FOSB, KIF23, CDH7, CITED1, JMJD6, HAS3, CRYM, DTX1, NIPA2, RADX, SLC35E1, SYT5, NHS, PDZD8, TMEM132D, CDH22, B4GALT6, DNAJC5, KCNJ4, DYM, DTWD1, PLEKHA5, CHGA, PTMS, GNB3, CBLN2, RRP12, KCTD13, STK24, CALR, PGAP6, MYZAP, SCN4B, CARMIL2, PDK2, PANX1, ZNF407, FDXACB1, NAA20, HNRNPL, CRK, SLC30A4, LZTS3, PTCHD1, IGF1, TCF25, PPHLN1, BRAP, SPIRE2, CASK, MFSD12, MMS19, DKC1, CRTC1, PFKM, ADARB1, DACT1, UBE2S, SNN, SEMA4G, BRD3OS, ACP2, SYNGR4, GNE, ANKRD54, JHY, RND1, PFAS, MYPOP, KPNA3, FGD1, LRRC10B, RCVRN, SLC2A11, RTN2, TANC2, ZNF528, PIK3R2, FAM219B, BEX5, TSPAN19, PORCN, CNNM2, PGP, FTSJ1, DPF1, PDZD4, OSBP2, BBC3, MUC6, C1GALT1C1, AMER1, CCDC62, POLR3B, C14orf132, NMT2, MGAT5B, SMPD3, GPR162, SRP54, GIT1, AIRE, KCNH3, TTC36, NUDT14, TEDC2, GPR137C, EFL1, FMNL1, FGF8, PIN1, PANX2, VPS35, ZNF267, TP53AIP1, XRRA1, KCTD2, NEUROD2, PPP2R5B, TNFRSF11A, CCDC157, PDE4A, ZNF567, SS18L1, EEF1A2, TSPOAP1, KCNS1, ATRNL1, RAD51D, KREMEN2, C1QL3, ABCA3, AP1S2, NPAS4, FRMPD4, CNKSR2, DCAF4, CAMKK2, TBC1D30, ZNRF1, NMRK2, RAB15, UCHL3, CDT1, ZBTB7A, PRKCG, ST3GAL2, ARIH1, CACNA1B, TBC1D25, DBF4B, PI4KA, DHRS11, TVP23A, CMTM4, NUP88, KCNMA1, JSRP1, CCNDBP1, SMG8, PPME1, METTL2A, SP6, ZBTB45, EIF3L, B3GLCT, ESRRA, FKBP4, SLC6A4, VSTM2B, KSR2, QPCTL, ZNF57, CX3CL1, MPPED1, OR2C1, ARHGAP28, KCNC3, MRTFB, SLC12A6, RUSF1, TMEM35A, CDK5R1, SLITRK4, HMCN2, KLF5, GNB5, BMP2, C15orf61, FRAT1, THAP10, GALR3, RNF215, DDX24, HOMER2, ARHGEF25, CBX7, ADSL, SPRY3, ERCC6L2, EEF2K, RNF24, DEGS2, CYGB, RAB40B, PCCA, RPA1, HDX, CMAS, FUT1, RFPL2, MAP4K2, ZFTA, WNT3, TMEM143, CCDC184, TIGAR, ADCY9, VPS51, YBX2, PTGR3, ZNF512B, PTPRM, SHISAL1, DLG2, ZNF503, CACUL1, PRKACA, CUL2, RHNO1, RRM1, ELAC2, TOMM40, ZNF584, AKAP1, SEC23A, MAPK8IP3, SIRT3, CACNG3, NANP, MCHR1, DHRS13, GNA11, MCU, NARS2, BTBD1, REXO1, CHRNA7, LSM12, TSPAN9, TRIM37, PEAK1, REX1BD, ITIH2, RPUSD2, ANKRD13D
Column: elife-70779-fig8-data2.xlsx-Raw_enrichment_results-Unnamed_504
Caption: of the adjusted p-value of each term. See also Figure 8—source data 1 and **Figure 8—source data 2**  Enrichment results of the genes in the consensus module (colored ‘turquoise’)

Paper: PMC9005191 (part 53 of 167)
